Paper: PMC7014941
Gene lists read by software from the paper's tables and supplementary files (Rummagene). Names were converted to human gene symbols, whatever the organism studied; row order is not kept.

Column: 13223_2020_411_MOESM1_ESM.doc-2-Gene
Caption: the genetic variants that affect the susceptibility to AR and allergy. Ramasamy et al. [**1**]  Additional file 1. Additional tables and figures
Genes (23): DNAH5, SMAD3, STAT6, CDHR3, IL1R1, TSLP, TTC6, IL2, TMEM108, IL33, PEX14, CLEC16A, IL33R, RAD50, GLI3, NOD1, ABL2, PLCL1, GSDMB, LPP, ADAD1, ENTPD6, NFATC2
